Paper: PMC7581915
Gene lists read by software from the paper's tables and supplementary files (Rummagene). Names were converted to human gene symbols, whatever the organism studied; row order is not kept.

Column: Data_Sheet_1.xlsx-Candidate_Gene_Detail-Supplementary_Data_1_List_of_missense_and_LoF_mutations_in_Huh7_and_Huh7_5_1-8
Caption: affect the phenotype of cell lines. The complete list of genes is shown in **Supplementary Data 1**  Click here for additional data file
Genes (605): AAK1, ABCB1, ABCB5, ABCC5, ACAD10, ACIN1, ACR, ACYP2, ADAMTSL1, ADAT1, ADCK1, ADGRB2, ADSS2, AGAP3, AGAP4, AGAP9, AHCTF1, AK5, AKAP13, ALG1, ALMS1, AMD1, AMDHD1, AMER1, ANKRD36, ANKRD36B, ANKRD36C, ANKRD60, ANLN, AP3B2, AR, ARAP1, ARCN1, ARFGAP2, ARFGAP3, ARNT2, ART5, ASAH1, ASAH2, ASAH2B, ASCC2, ATF4, ATG3, ATM, ATP23, ATP2A3, ATP6AP2, ATP6V0A2, ATP8B1, ATXN1, ATXN2, AXDND1, BACH1, BAX, BCKDHA, BCL11A, BCL6B, BDP1, BMS1, BRI3BP, BTBD2, BTNL2, C14orf180, C21orf58, C2CD2, C2CD3, C4A, CACNA1A, CALD1, CALHM3, CAMKK2, CAMSAP3, CAPN11, CAPN15, CAPN9, CARD10, CARD16, CASP8AP2, CCDC159, CCDC177, CCDC180, CCDC40, CCDC50, CCDC74A, CCDC85A, CCDC92, CCL15, CD34, CDC123, CDCP2, CDON, CELSR2, CEMIP2, CENPF, CEP126, CEP162, CEP20, CEP290, CEP295, CEP95, CFAP251, CFAP46, CHD6, CHIA, CHMP4A, CHRNA3, CHST15, CHTF18, CHTF8, CIMIP2B, CLHC1, CLYBL, CNDP1, CNDP2, CNKSR1, CNOT1, CNOT6L, COL18A1, COL6A2, COL6A3, COPRS, COQ8B, CPNE2, CR1L, CROCC, CSNK2A3, CTDP1, CTSA, CYB5R5, CYLD, CYP2C8, CYP2D7, DAB2IP, DCHS2, DCP1A, DDHD1, DDX53, DEFB104B, DENND4B, DHRS4L2, DHRSX, DHX34, DIAPH2, DIAPH3, DIDO1, DLAT, DMKN, DNAAF5, DNAH8, DPF2, DRC8, DRICH1, DTNB, ECHDC3, EGF, EIF2AK3, EIF4G3, ELOA, ENOSF1, EP300, EPB41L4A, EPCAM, EPHA4, EPHB6, ETHE1, EXOC3L4, EXOC6B, FAAP100, FAM171B, FAM185A, FAM86B2, FAM91A1, FBRSL1, FBXL17, FBXL6, FBXO25, FIG4, FIGN, FKBP5, FLG, FMN1, FMNL1, FMNL2, FOLR3, FOXC1, FOXD2, FOXE1, FOXF2, FOXO6, FRMPD3, FRY, FUT4, GABRR3, GALNT10, GALNT8, GDF7, GGT1, GLCE, GLIPR1L2, GLUD2, GMEB2, GOLGA6L2, GOLGA6L22, GOLGA6L7, GOLGA6L9, GOLGA8A, GOLGA8B, GPATCH4, GPRIN2, GPX1, GRIN2C, GRIN3B, GRIPAP1, GSK3B, GTPBP6, H2BC11, H2BC3, HACD1, HAVCR1, HECW1, HELZ, HHEX, HIRA, HNRNPK, HNRNPLL, HOMEZ, HOXD9, HPS6, HRNR, HSD17B13, HSPBP1, HTT, ICA1, IFNA10, IFT20, IGF2BP2, IGFBP2, IGFBP7, IGSF21, IL4R, IQGAP1, IRAG2, IRF2BPL, IRX2, ITPR3, IVD, KAT6A, KCNIP1, KCNN2, KIAA0586, KIF14, KIF1A, KIF20B, KIR2DL4, KIZ, KLF17, KLF18, KLHL23, KMT2C, KMT2D, KMT2E, KNTC1, KRT10, KRTAP19-6, KRTAP19-7, KRTAP4-5, KRTAP4-8, KRTAP5-5, KYAT1, L3MBTL2, LENG9, LFNG, LRBA, LRRC34, LRRC37A, LRRC37A2, LRRC49, LRRIQ1, LSR, LURAP1L, M6PR, MAFA, MAGI1, MAGI3, MAML2, MAML3, MANEA, MANF, MAP3K1, MAP3K13, MAP4K5, MASTL, MBD5, MCC, MDC1, MEI4, MEOX2, METRN, METTL2B, MIB2, MICAL2, MICU3, MIOS, MLYCD, MMP17, MNT, MNX1, MPND, MPRIP, MRPS34, MSANTD3-TMEFF1, MTCH2, MTIF2, MTRF1L, MTRR, MUC20, MUC22, MYH3, MYH9, MYLK, MYO15B, MYO9A, MYOF, NADK, NALF1, NAT8, NBPF10, NBPF20, NBPF9, NCAPG2, NCOR2, NEK3, NELL2, NFX1, NHS, NIT2, NOMO1, NOMO2, NOTCH1, NOTCH4, NPHP1, NPSR1, NR1H2, NUDCD1, NUDT11, NUP160, NXPE3, OBP2A, OCA2, OCEL1, OGFR, OR11G2, OR2T35, OR2T4, ORC4, OSGIN2, PABPC3, PAK4, PAPOLG, PARP4, PAXIP1, PCARE, PCDHB12, PCDHB3, PCDHB9, PCDHGB1, PCGF6, PCLO, PDE11A, PDHX, PDPR, PDS5B, PDXDC1, PECAM1, PES1, PGAM1, PHB2, PHLDA1, PHLDB2, PHLPP1, PIP4K2C, PITHD1, PKD1L1, PKD1L2, PKD2L2, PLAUR, PLCXD2, PLEKHA2, PLEKHH3, PLK4, PLOD3, PLXNA1, PODXL, POLA2, POLD3, POLR1B, POLR2A, POU4F1, POU4F2, PPIP5K1, PPM1E, PPT2, PRAG1, PRAMEF10, PRB1, PRB3, PRH1, PRICKLE3, PRICKLE4, PROSER3, PRPF3, PRPF40A, PRRC2A, PRUNE2, PSG7, PSMD2, PTEN, PTPN4, PTPRG, QRICH2, RABEP2, RAD23B, RAD54L2, RAI1, RAI14, RALGAPA1, RALGAPA2, RANGAP1, RARA, RBBP6, RBM42, RECQL5, RETSAT, REXO1, RHBG, RIGI, RIN3, RIPK4, RMP64, RNF123, RNF139, RPAP1, RPAP3, RPGRIP1L, RPL14, RPL29, RPL37A, RRS1, RXFP2, SASH1, SBF2, SCN8A, SCUBE2, SEC24D, SERINC2, SERINC4, SH3BGR, SHPK, SIGLEC12, SIM1, SIMC1, SIPA1L1, SIRPA, SIRPB1, SLAIN1, SLC12A5, SLC16A11, SLC16A8, SLC25A16, SLC25A5, SLC35E2B, SLC38A2, SLC9A4, SMAD5, SMIM8, SNCA, SOX10, SPATA7, SPI1, SPNS1, SPP1, SPTBN5, SPTLC2, SRGAP2, SRP9, SRPRA, SRRD, SRRT, SRSF3, SSBP4, SSX2IP, STAG3, STARD13, STARD3, STXBP2, SUPT16H, SVEP1, SYNE2, SYNGR1, SYNJ1, SZT2, TACC2, TAF1, TAF1D, TAF3, TAF4B, TARS3, TAS2R4, TBC1D25, TBC1D3F, TBCD, TBL1XR1, TBP, TBX6, TCEA3, TCEAL6, TCF19, TCF7L1, TCTN2, TGIF2, THAP12, THOC2, THSD4, THSD7B, TIMM23B, TLCD3A, TMBIM4, TMEFF1, TMEM168, TMEM184A, TMEM245, TMEM247, TMEM25, TMEM80, TMEM86B, TMOD1, TMPRSS13, TNFRSF10B, TNIK, TNRC18, TOR1AIP2, TP53, TPTE, TPTE2, TRAK1, TRAM1L1, TRDN, TRIM56, TRIM59, TRIM66, TSLIG3C, TSPAN8, TSPYL1, TSR1, TUBGCP3, UBAC2, UBE2D3, UBR2, UGT2B7, URB1, URI1, USF3, USP48, VPS13D, VPS53, VSNL1, WNK2, XRCC4, XRRA1, YEATS2, ZAN, ZBTB33, ZBTB44, ZDHHC11, ZFAND4, ZFC3H1, ZFHX3, ZFHX4, ZFYVE19, ZKSCAN2, ZMYM5, ZNF214, ZNF226, ZNF233, ZNF28, ZNF281, ZNF292, ZNF3, ZNF473, ZNF524, ZNF528, ZNF544, ZNF587, ZNF587B, ZNF614, ZNF654, ZNF684, ZNF701, ZNF717, ZNF761, ZNF804A, ZNF813, ZNF844, ZNF852, ZNF875

Column: fgene-11-546106.nxml--Gene
Caption: categorized into two different classes. The list of genes and mutations is summarized in **Table 2**  Mutations potentially contributing HCV permissiveness to Huh7 and Huh7.5.1-8BAXCOL6A3DEFB104BSIRPB1ACIN1ARATG3ATMATP6AP2CD34CHMP4ACTSAEGFEIF2AK3EIF4G3GPX1H3CR1HTTIFNA10IFT20KIR2DL4M6PRMAP3K1MMP17NOTCH4OVOS2PHLDA1PHLPP1PRUNE2PTENSNCATMBIM4TNRC18TP53UBE2D3DDX58EP300SPP1ZNF654ASAH2ATP6V0A2C4ACASP8AP2CYLDDAB2IPDIDO1DPF2IL4RPAK4PIP4K2CTBC1D25TNFRSF10BTRIM56
Genes (51): ACIN1, AR, ASAH2, ATG3, ATM, ATP6AP2, ATP6V0A2, BAX, C4A, CASP8AP2, CD34, CHMP4A, COL6A3, CTSA, CYLD, DAB2IP, DEFB104B, DIDO1, DPF2, EGF, EIF2AK3, EIF4G3, EP300, GPX1, HTT, IFNA10, IFT20, IL4R, KIR2DL4, M6PR, MAP3K1, MMP17, NOTCH4, PAK4, PHLDA1, PHLPP1, PIP4K2C, PRUNE2, PTEN, RIGI, SIRPB1, SNCA, SPP1, TBC1D25, TMBIM4, TNFRSF10B, TNRC18, TP53, TRIM56, UBE2D3, ZNF654
